Paper: PMC7310740
Gene lists read by software from the paper's tables and supplementary files (Rummagene). Names were converted to human gene symbols, whatever the organism studied; row order is not kept.

Column: pone.0234641.s001.docx-0-target
Caption: sequences of the qPCR primers and the gene identifiers used are listed in the **S1 Table**  qPCR primer.Nucleotide sequence of the qPCR primers used in this study.(DOCX)  Click here for additional data file
Genes (16): PRG4, ACAN, UBE2D2, SPP1, SOX9, DNMT3A, TIMP1, RUNX2, COL10A1, COMP, SOX6, FABP4, COL2A1, TIMP2, DNMT3B, DNMT1
